Paper: PMC7648128
Source: Rummagene, which extracts columns of genes from supplementary tables. Genes are given as human symbols even where the study used another organism, and not in the table's order.

Column: mmc12.doc-0-Name
Genes (655): TINAGL1, TFF3, RDH5, C1R, TF, SALL4, ACACB, RECQL4, IGF1, NR4A3, CCL23, ITGA7, CCDC68, CYP1B1, PEG10, NR4A1, MYL6B, CENPE, TUBB2B, RRAS, HJURP, PFKFB1, CRISPLD2, ABCA8, CITED2, TMSB15B, KCNB1, FBLN1, PI16, CFB, APOE, TPSAB1, RAD51AP1, TGFBR2, CPB1, MDK, IGFBP4, CENPN, CCL2, S100P, SLCO4A1, KIF2C, NPDC1, SPC25, MARCO, DES, EXO1, RAD54L, KNTC1, MAFF, CTSG, FOSB, TXNIP, VASH2, CCNE1, TRAIP, AQP1, ABLIM3, SLPI, PROCR, PLAC1, CCNF, EFEMP1, KIF18A, ALDH2, KIF15, LMNB1, MLPH, TOP2A, NMU, CHL1, CENPU, ADCY4, FAM107A, PIK3IP1, HSPB7, CRYAB, MCM5, CLSTN2, IL6, STIL, LIF, PTK7, MYH1, ZWINT, ID1, ENTREP1, LIMS2, SPDL1, TNS1, BIRC5, E2F7, SOX17, ADH1A, RACGAP1, COL1A1, FGR, TMEM132A, C7, NDC80, COL3A1, DCN, MYL9, EMP1, MUSTN1, EPAS1, UHRF1, OMD, TMSB15A, CASQ2, ANXA3, EZH2, CRLF1, SDC1, GHR, PLA2G7, PAFAH1B3, NT5E, LAGE3, CDC7, EFHD1, SELENBP1, CCNE2, WASF3, ALDH1A2, HSPB8, ALDH1L1, DNALI1, KPNA2, KIF11, NXT2, AZGP1, ADAMTS1, CEBPD, CRIP1, DEPDC1, LYVE1, BTG2, KIFC1, S100A12, GABARAPL1, MEOX1, SERPING1, ADH1B, TRO, WT1, CCN5, SLC19A3, PPP1R1A, MCM4, TRARG1, GSTT1, CDCA8, ALDH1A1, FHL5, ACKR1, SERPINA5, RAD51, MMP11, MIF, MAGEA1, OIP5, GPX3, HLF, PLK1, CDC6, SPC24, CDKN3, ZFP36, TACC1, RAC3, ITM2C, DHRS3, SAC3D1, TNNC1, PCNA, CFD, MKI67, CYP4B1, PTTG1, CCNB1, SGCG, ZIC1, CXCL14, PODN, SMC4, KCNG1, ANLN, PFKFB3, CALB2, CP, ZBTB16, CTHRC1, PSRC1, VCAN, POLA2, BDKRB2, FHL2, DUSP1, BCL6, SELE, G0S2, TEDC2, MCM3, UBE2C, TMEM97, AQP7, MYH11, SCARA5, LGALS3, NCAPH, HBG1, ADIPOQ, VGLL3, C1S, CKAP2L, KIF20B, SPTBN1, HELLS, TIMP3, LMNB2, KIF23, MALL, SMC2, CXCL12, CDC50B, COBLL1, MND1, STEAP4, SAA1, KRT19, PODXL2, FXYD1, HOXC13, CKAP2, MT1A, TRIB1, S100A4, F10, RAI2, MAL2, CLDN1, NPTX2, MFAP2, AOX1, ETS2, PDE2A, GFPT2, RHOB, HDC, LMCD1, FANCI, PCLAF, NEIL3, PLAAT3, RNASEH2A, MSLN, RERGL, GADD45B, POLD1, PCK1, CH25H, CDC25C, PRELP, CDK1, PYCR1, AURKB, SPAG5, CDT1, NETO2, E2F2, GINS4, SEMA3C, MSRB3, PPP1R15A, LTBP4, MYOZ1, IGF2BP3, HSPB2, RNASE4, MFAP5, IFITM1, ABCA6, SERPINB2, PLN, JUNB, MXRA5, NQO1, SMOC2, FZD2, FGF2, AGPAT2, PALM, TNFRSF11B, PRIM1, RBP4, LHX2, AURKA, KLF9, ECT2, FBXO5, TST, NREP, SLC17A8, MYOC, MGP, GPRC5A, CD55, MAOA, DTL, MMRN1, PRC1, ABLIM2, NAALAD2, KIF18B, CENPM, JPT1, SOX9, TK1, PDZD2, TRIB3, LDB2, LAMA2, LMO3, BAG3, NPY1R, CAB39L, SIX1, UGP2, THBS1, CXCL2, CBX7, CKS2, ADORA2B, FIRRM, PTGER2, FOXO1, HP, S100B, SCNN1A, H2AZ1, EDN1, ALDOC, SGCA, TJP2, S100A6, S100A8, SERPINA3, ITGB4, MARCKSL1, IL1R2, CITED1, CSF3, NEFH, SPP1, AGT, CIDEC, SKA1, BST1, TIMELESS, LMOD1, BCL11A, AHNAK, NCAPG, PIMREG, CXCL1, PLAC9, CDK4, STX11, ADH1C, CCNB2, C1orf115, TEK, STMN1, SDC4, RRM2, FBLN5, FSCN1, SAA2, GSTM5, ESM1, LDB3, CHRDL1, FOXM1, CDC45, TPX2, SOCS2, SNCG, NCAPD2, CEBPB, PCOLCE2, CCL19, TM4SF1, CDC25A, CENPA, SATB2, CDH2, NT5DC2, EGFL6, SERPINH1, BUB1, ADRB2, CLEC3B, LPAR4, ANG, CTAG1A, KIF4A, FOS, SEMA3G, APOD, PRAME, SHCBP1, GPX7, HMGB3, AGTR1, GGT5, MELK, CD59, F3, C1QB, DLK1, AOC3, ESR1, TSPAN7, BUB1B, GGH, SNAI2, RARRES2, TACC3, TYMS, PLSCR4, MAP3K8, SOX4, FAM110D, POLE2, HAS1, CEP55, ITLN1, TDO2, LIPE, BHMT2, PBK, CNN1, GMNN, CHST1, MAGED1, TRIP13, CKMT2, CDCA2, MT1X, SPRY1, CCL21, FHL1, KIF14, MYRIP, HAPLN1, KLF2, NEK2, MT1M, LAMA3, COL4A4, MEDAG, FKBP5, ALDH1A3, CDC20, SKP2, TROAP, E2F1, MMP9, HACD1, ASF1B, TIMP4, DPT, ASPA, ADRA2A, CCNA2, PRG4, TTK, TNXB, LHFPL6, VIP, ECHDC3, NELL1, ZIC4, CA3, EGR2, TSPAN8, NR4A2, SQOR, IL1R1, MAOB, GAS6, RFC4, SMO, ASPM, COL5A2, CDKN2A, DEPP1, SOX11, CAV2, CCDC69, PPEF1, TUBB, TGFBR3, TPM2, PTGIS, SOCS3, CDCA3, CHEK1, MACROH2A2, PGM5, EGR1, DNMT1, MYO5C, AQP9, CLU, EPHX1, TMOD1, OLFML2B, GPD1, RBPMS, ATF3, IRS2, FBN2, PPL, DPYSL4, HBG2, APOC1, MYOM1, KLF4, C3, PTGS2, MMP28, FMOD, KIF20A, ACADL, TNNC2, POLQ, PLK4, PID1, CPXM2, AKR1C3, BLM, RUNDC3B, LRRC32, CCDC3, MYOT, RETREG1, HSPB6, ANXA1, FBLN2, FSTL3, CDCA5, MCM10, PDK4, CILP, RAPGEF3, P3H4, HMMR, GTSE1, LIG1, PTGDS, GPD1L, SELP, PLA2G2A, MCM2, SEZ6L2, KANK1, CLIC5, ADIRF, FANCG, SERPINE2, CAVIN2, COX7A1, SORBS1, FEN1, HSD11B1, GINS2, RGS11, CPA3, CCN2, IGFBP6, COL5A1, THRSP, RCAN2, QPRT, HBA2, GSN, PROS1, PDGFRL, CAV1, NUSAP1, ALAS2, TAGLN, MCM7, GPAM, ATAD2, MLLT11, PLIN1, CFH, TFPI, AADAC, DSP, MAGEA12, HBD, PTPRB, CKS1B, ATP1A2, DLGAP5, UBE2T, GDPD5, MFAP4, APBA2, ABLIM1, MT2A, LEP, CYBRD1, SORBS2, DCX, CYB5A, PSAT1, CENPF, MCM6, GINS1, HBEGF, PNPLA2, MYBL2, PKMYT1, MMP13, CXCL10, PDE8B, FMO2, LPL, CDCA7, COL11A1, MAD2L1, CCN1, HBB, CRABP2, UBE2S, FABP4, ESPL1, SHMT2, AKAP12, CIDEA, EYA1, CDCA4, ADM, FOXD1, ID4, MT1E, C6, S100A9, AVPI1, ACSL1
